Paper: PMC13493992
Gene lists read by software from the paper's tables and supplementary files (Rummagene). Names were converted to human gene symbols, whatever the organism studied; row order is not kept.

Column: 41467_2026_75767_MOESM3_ESM.xlsx-SD12-Supplementary_Data_12_Marker_genes_for_T_cell_clusters_Figure_6
Genes (1091): RIPOR2, MBNL1, HLA-DQA1, ETS1, ITGAL, CD3E, PLD1, REEP5, BIRC3, LAG3, RASA2, IGFBP2, NMRK1, H1-3, LMO7, FAS, F2R, ZBTB7A, CAMKMT, R3HDM4, MIB2, KLRK1, CMC1, SCART1, LYN, FOXO3, RPS25, SGMS1, CCT5, IKZF2, EPS15, XBP1, HSPA5, RNF157, PECAM1, CISD3, FAAH2, CCT4, PIK3CG, ID2, RASGRP1, CCNI, TBC1D31, GZMM, APOBEC3C, KIR3DL2, MKRN1, GRAMD1B, LDHB, SRM, SAT1, FCMR, TOMM6, FAM53B, PDCD4, SPIDR, AHI1, H2AZ1, MSC, CASP3, PPIB, ZNRF1, POU2F2, CTSD, SCLT1, PXK, SKAP2, WIPI1, BTN3A2, MAPKAPK2, ANKRD55, PHF21A, LGALS3, RBM38, ARL6IP1, CFLAR, TUBA1C, TGFBR3, HYOU1, HLA-A, CTSC, ME1, SORL1, PYHIN1, S100A6, XCL1, PDIA6, IQGAP1, IL9R, NAP1L4, YPEL3, BMAL1, GK, NOP53, IL6R, RORC, LBH, RESF1, VOPP1, ARFGAP3, SUB1, OGT, CCL4, PTGER2, PTPN7, ERAP2, ROR2, TUBA1B, BAX, RFTN1, PLAAT4, STK4, PSMA7, INPP4A, NMU, ACTN4, RAP1A, EPB41, FAM3C, DAB1, N4BP2L2, ITK, ZBTB44, HPGD, SLC20A1, AHSA1, ABTB3, ZBTB38, NR3C1, GNA15, ADTRP, ITGA4, MAP3K20, MTERF4, GSTP1, TENT5C, SAMD3, AIF1, FYN, BCL2, BACH1, RAN, SIRPG, LPCAT1, PZP, SLC27A2, STYK1, MCTP2, USP28, SPN, NLRP1, ARHGAP25, PARVB, ABLIM1, CRIM1, LIMD2, HIVEP3, TBC1D5, CD27, CRLF3, IL26, RASSF1, AHNAK, SH3BGRL3, ST8SIA4, GPR155, CASP1, RGS1, PHTF2, RPS14, KLRC3, KIR2DL4, GIMAP1, XCL2, CYSLTR1, DTD1, PHKB, SERPINB6, RASAL3, LMO4, TMSB10, EIF4G1, EMB, DENND4A, KDSR, LPP, GBP1, KLRC2, ANAPC11, C1orf21, SLFN13, DUSP23, CDK6, TBX21, GGA1, OSTF1, TYROBP, CDK2AP2, CA2, MAD2L2, NRIP1, MZB1, SPSB3, HSPE1, PTPRM, HSPA8, UPP1, TNF, LAT, ITGAM, ARID5B, RAB29, PASK, CBLB, LRRN3, ARID5A, BCAT1, FUS, VPS37B, CD69, GTF3C1, CX3CR1, HSPH1, RIN3, SLC12A6, CASK, JAK2, MTHFD2, NUCLEOLIN, SH2D1A, ADGRE5, HERPUD2, HMGN3, BATF, TIMP1, ENTPD1, CCR4, PFN1, RBMS1, ATXN1, KDM7A, FKBP4, MICAL2, SPATS2L, MKI67, MAL, PDE4D, RPL30, TANK, GPSM3, ADGRG1, TOMM40, P2RY8, KLRB1, TAP1, RNF19A, MAP3K1, STK10, NR3C2, MAPK1, PLXND1, KIF21A, ATP2B1, CD96, HSH2D, PITPNC1, UEVLD, UBE2C, SENP7, PELI1, CEMIP2, NCR3, ITM2C, IDI1, PRELID1, TSEN54, PMVK, CMTM6, EVA1C, PACS1, PDE7A, INSIG1, USP15, HLA-B, NCOA1, ATF7IP, SASH3, GBP4, PRKCA, CD74, RHOH, TMEM109, ST8SIA1, YWHAH, ATP2A3, ELK3, ARHGAP26, IL12RB2, WIPF1, CD37, BCAS3, ANXA5, LRRC59, BCAS4, MCM3, A2M, SESN3, RILPL2, NPM3, GLCCI1, BATF3, TAFA2, NPM1, IL2RA, HLA-DMA, FLI1, RRAS2, MAF, TCP1, DIP2A, GPR174, SKAP1, NABP1, C12orf75, PFDN5, MANF, CCT2, SDF2L1, LST1, AIM2, PHGDH, PREX1, SVBP, MYBL1, ARHGAP18, RASA3, UBALD2, TPP1, ZDHHC14, ADAM19, SQSTM1, ANKRD28, HNRNPA2B1, MCM5, SMCHD1, CXCR6, STARD3NL, HSP90AB1, IFNGR1, GRAP2, CLU, PHACTR2, SNX18, PPP1R16B, ARHGAP10, TXK, ABR, ACTN1, RALBP1, TSHR, PERP, TCF7, ARL15, SMCO4, CXCR5, MDM2, TGFB1, HERC5, CDCA7, RNF144A, CD5, RORA, CRIP1, MBD5, CPNE2, NSD2, WWOX, NEK7, ATP2B4, NFAT5, GALC, CTBP2, CHSY3, GABARAP, LAIR2, IRF9, PDE4B, GIMAP5, PNRC1, SYNE2, TLE1, VAMP5, TMIGD2, HSPA9, UCP2, GZMA, PRF1, PSMD1, TLE5, IDH2, PKM, PDE3B, CAPN2, AFF3, CLEC2B, CAPN12, PIK3AP1, WNK1, STK39, CERK, ABI3, ADGRG5, CHODL, HELZ, IL21R, SLC1A4, MPZL3, PHB1, CD8A, RPL22L1, CXCR3, CCR7, UBE2L6, RETREG1, MYO1G, CEP85L, RRM2, PNP, SEPTIN11, PTPN13, GUSB, PIK3IP1, SYNGR1, PLAAT3, SCRN1, UBE2S, LYST, ETHE1, TNFRSF1B, TNRC6B, ERI1, PRKACB, SPATA13, DENND2D, GBP2, IL6ST, PRDX2, RPS6KA3, HLA-DQB1, LAPTM5, S100A4, PTPRK, H1-1, FHIT, LIMS1, DGKZ, FGFBP2, RBMS3, TFDP2, DNAJB6, PSME2, CST7, MYO1F, NCALD, IDS, OASL, ASPM, EIF5A, CD247, SPCS3, DPYD, SERPINB1, LEF1, SYNE1, LGMN, LSR, MRPL12, GZMK, NIBAN1, UBC, GALM, CORO1B, EVA1B, KIR3DL1, GPRIN3, GLRX, OPTN, PBXIP1, TCAF2, TMEM131L, TTN, GYPC, HLA-DPB1, RPS27, PPP3CA, CD248, ITM2A, ZBTB20, PTPN4, S1PR5, IL18R1, SUSD3, VAV3, NELFCD, CYRIB, LMNA, IL16, MAPRE2, IFITM1, CRTAM, LGALS8, CD52, TUBB4B, RPS27L, FCGR3A, CITED2, TYMS, ITM2B, HELLS, SOCS1, SUCLG2, PRDM1, C1orf162, LY9, NFATC3, STK17A, CTSW, TSC22D3, HNRNPAB, SLC14A1, RSRP1, NCR1, SAMHD1, SPECC1L, TRIO, EFHD2, RAPGEF6, CD160, CDKN1A, GIMAP4, GCNT1, MAP3K5, LTA, TESC, TTC16, IL23R, SPINT2, TRIM22, MLLT3, RNH1, TXN, PRKCH, GALNT10, PRKAR1B, CCR1, SLF1, KIF5C, SFMBT2, MT2A, EIF4G3, LY6E, HSP90AA1, SEPTIN7, CXCR4, MT1F, LASP1, NME1, MCM4, ANXA1, AKAP13, MYO5A, OAS1, P2RY14, IL2RB, PAM, MAP3K8, PAXX, CD244, INPP5D, SMAP2, IQGAP2, P4HB, MATK, JAML, PTGES3, HMGN2, NPC1, PGAM1, PRNP, PHF11, PNN, GNG2, CCND2, AGTPBP1, NCOA3, TRIM14, LDLRAD4, CD59, LGALS9, MFHAS1, PSME1, EML4, TRAF1, MALT1, ATP5MC1, CCL3L1, PLAC8, MAT2B, CDC14A, SEC11C, AOAH, S100A11, PTPRJ, GZMB, MBNL2, SLC43A3, ALYREF, FAF1, ADAM12, CCR5, SLC4A10, AGAP1, CDKN2A, CMIP, EHD1, CD7, ADA2, FMNL1, ACYP2, HSP90B1, TBXAS1, SIPA1L1, RPL10, ANXA2, RB1, IGFLR1, SLBP, WDFY1, TOX, PPP2R2B, RNASET2, FOXN3, TIGIT, GOLIM4, CDKN1B, DNAJC1, GBP5, FCRL3, SH3BP2, SCML4, DPP4, HLA-DRA, TNFRSF25, NELL2, ZNF683, SRSF2, ABCB1, IKZF3, KCNQ5, EVL, FLNA, MAST4, ANK3, CADM1, U2AF1L4, CACYBP, C1QBP, RUNX1, SOS1, ODF2L, APOL3, LDHA, DDIT4, ELL, SLAMF7, CHD9, PPP1R14B, IL7R, CD44, ACAA2, PTMS, ANKRD12, CARS1, IMMP2L, ITGB2, ARL4C, CHST11, BST2, SLC75A1, TTC39C, FXYD2, CD58, HSPD1, RPS11, HIP1, PPP6R1, ISG20, CRTAP, BHLHE40, TGFBR2, FAM117B, FUT7, COTL1, NOP56, MCM2, MRPS9, PLP2, IFITM2, TNFAIP3, ID3, JPT1, STOM, NPC2, PLCL1, CAPG, CHCHD10, CLIC1, DGKA, SLAMF1, FCER1G, DNAJA1, SYTL3, CYCS, TOP2A, FAU, CSGALNACT1, G6PD, FARSB, GIMAP7, CAST, CDC42EP3, TESPA1, MRPL3, SSR4, LCP1, PTPRA, APMAP, TUBB, LTK, ELOVL4, ASB2, PDGFD, RPL14, ABI1, LTB, EHBP1L1, CLIC3, ERMP1, ZBP1, GK5, RGS9, ATP8A1, JAK1, HLA-DPA1, SETBP1, ANTXR2, ARHGAP9, ARHGDIA, KLF6, B2M, HSPA1A, MAN2A1, POC1B, CCT7, KLRG1, RBL2, ZNF83, FADS2, IFNAR2, ERN1, COLQ, TTC38, CCDC50, CASP4, CDKN2D, RANBP1, RASGEF1A, TLN1, OSBPL5, IRF1, CD40LG, BCL11B, CD8B, SLC2A3, JAKMIP2, STIP1, XRN1, IL18RAP, SRSF7, CCR2, CYRIA, FEN1, SLC1A5, SARAF, NCF4, PLCG2, PPP1R3F, GLO1, MYO9B, SNX10, RCBTB2, PRKCB, SLFN12L, CTSS, ADAM8, ITFG1, ARL14EP, PCNX1, S100A10, JAZF1, OSBPL3, MYDGF, PDIA3, HLA-DMB, FYB1, PTPN12, MXD4, SYTL2, HNRNPLL, ARAP2, PLEK, CTLA4, USP11, MTSS1, PPAN, CREB3L2, CHI3L2, ARHGEF9, TRIM28, SEPTIN6, VIM, AQP3, TNFRSF4, HDGFL3, PKMYT1, PRDX1, STAG1, SNED1, MAML2, SPOCK2, SLC4A4, SLC16A3, CENPP, KIF13B, RCAN3, ALOX5AP, PRRC2B, CD4, TMEM273, NFKBIA, TNFRSF1A, MCL1, POP4, TMEM106C, KAT2B, HLA-C, ST8SIA6, CCT3, ATF7IP2, EPSTI1, RPL34, TC2N, CISH, FGR, CARD16, H1-2, AFDN, CHST12, CD70, CTSH, EBP, HLA-DRB1, PRDX4, CKLF, MACF1, TOGARAM2, PTGDR, CEP128, CSTB, MRTO4, POLD4, ZFP36L1, BACH2, LEPROTL1, PPIF, CENPF, FOXP1, TRERF1, IL2RG, AKNA, PSMB3, UBB, STAT3, DPEP2, MTDH, IL12RB1, HLA-DRB5, APOBEC3G, STAM, HIPK2, ACP5, YWHAQ, MSN, IFI6, ATAD2, PSAP, FXYD7, FCRL6, FABP5, NCOA2, PDLIM2, GNAI2, FLOT1, NOLC1, DHRS7, PIM2, DOCK9, UHRF1, VASP, ZNF652, RUNX3, IL32, KLRC1, CD63, HLTF, ADAM10, ZBTB16, LGALS1, CYTIP, DUSP4, RTKN2, CD300A, THEMIS, RGCC, BTG1, BNIP3L, ITGB1, ASCC3, HMGB1, GPR65, TK1, CAMK4, CARD11, IFNG, TXNL4A, RAB27A, RABGAP1L, CANX, SLC4A7, HEG1, SH3BGRL, PA2G4, FOXO1, RPS4Y1, ARL3, CD99, PIP4K2A, AUTS2, ODC1, GAB3, H2AC14, CCL4L2, FXYD5, GNLY, CCT6A, HLA-E, IL10RA, PTPN22, FASLG, TNFAIP8, NUCB2, FOXP3, PDLIM1, QTMAN, ARPC5L, DCTPP1, KLF2, STING1, INPP4B, MRPL10, MCUB, SLA, SLC9A9, RNF167, SYTL1, BNC2, CNTLN, GLIPR1, EOMES, RGS10, TNFRSF14, TPST2, RPLP1, EGLN3, SESN1, NOSIP, PLEKHA2, LYAR, EBNA1BP2, DUSP16, NUCKS1, CALR, PDCD5, YPEL1, BEX3, RHOC, CCL5, OXNAD1, SH2D2A, LSP1, CCL3, MVB12B, TIAM1, MYH9, CLSPN, SRGN, CEBPD, SNX9, MAP4, KLRC4, RAB18, CYBA, ATM, FRY, GSTK1, RNF213, SATB1, NUSAP1, KIR2DL3, NKG7, NCAM1, SELL, DTHD1, FKBP11, RCAN2, CD38, B4GALT5, STAT4, CELF2, CCDC107, PICALM, HOPX, HCST, H1-4, TOX2, IFI44, SAMD12, STAT1, BTG2, B3GNT8, PLCB1, ATP8B4, CD320, RUNX2, SP100, PCNA, KLRD1, TSHZ2, PARP8, GFOD1, TMX4, PTPRC, TNFRSF9, CALM1, DOCK10, MPP7, EMP3, BRI3, PLEKHF1, CD81, METRNL, YBX3, ADRB2, MAD1L1, LILRB1, MCM7, KLF13, ELOVL6, ZEB2, MEAK7, GZMH, TNFSF13B, RANBP9, PHLDA1, CFL1, GYG1, MGST2, GNPTAB, APOBEC3H, MPST, ABCD2

Column: 41467_2026_75767_MOESM3_ESM.xlsx-SD16-Unnamed_1
Genes (845): GALNT2, FHL2, ANKRD10, ATP9A, SORBS3, HSPA5, ACBD3, DOCK3, AXIN2, CDC6, NTPCR, EEA1, SLC35G1, SUDS3, TIMP1, IFITM2, UXS1, CHD7, ANXA5, EPB41L2, NONO, PARP2, FAM78A, DIPK2A, HRAS, RAN, YPEL3, SERPINB6, IL18RAP, FAM120AOS, SNX9, MAPK6, PMVK, SGK1, TRAPPC2, AKIRIN1, IFNGR2, BIN1, NLRP1, IFITM1, ITGB2, TAF2, IREB2, FAM32A, LCLAT1, ITGA6, FAM107B, PDIA5, PXN, PSTPIP2, SMAD3, WBP1L, KIAA1191, ATP13A2, PPP3CB, RAB11FIP4, XBP1, OPTN, SEC31A, ZNF480, NFATC1, DESI2, CABLES1, SLC20A1, FKBP5, PRKCB, ABCA7, GPR27, PRPF31, USP44, IPO9, DPEP2, ZNF800, IRAG2, UBE2D4, HYCC2, METTL23, TTYH2, PRMT6, PRAG1, SASH1, PAF1, KPNA6, ZNF511, LMNA, C2orf69, TDRD7, MBD6, BACH2, NCS1, CHFR, NMT2, LEF1, NGRN, ILDR2, TSC22D4, SPECC1, TAOK1, ZHX2, LCMT2, LDLRAD4, S1PR1, ATP8A1, RAB5B, ZNF792, IKBKE, COQ5, E2F1, HAPLN3, CCND2, PIR, PDE7A, KCNK1, CPNE1, PXK, SH3BP5, TTI1, THAP6, SLC25A4, STT3B, PLSCR3, DOLK, RAB38, SYAP1, TAF1B, TPM1, SLC35F2, RNGTT, SLFN11, CHAC2, POGLUT3, UMAD1, CTSH, LIMS1, WDR73, STAT2, NPDC1, AFF4, STT3A, C9orf85, AHCYL2, PC, HDAC5, GPR155, MZB1, BCL2L11, MTBP, GGCT, LMLN, CFAP298, PI4KA, SLC38A5, PYROXD1, FLT3LG, CDC7, EIF3A, NADSYN1, ACLY, PTP4A1, RERE, MAP3K20, INTS14, TMEM33, OAT, ASTN2, MTPN, SECTM1, EFEMP2, IL2RB, CTSS, EPHA4, IDH3B, HINT1, HPCAL1, TCIRG1, TIAM2, NOP56, KCTD10, CCDC88A, ANKFY1, AUH, RSF1, SPSB1, AFF2, MR1, TOMM20, PLEKHB2, DMAC2, APBB1IP, RNFT1, SUMO2, PLXNC1, RALB, DZIP3, ATL2, POFUT3, PCSK7, ATAD3B, SPTY2D1, GPR171, UBE2D1, TLNRD1, UBE2B, MT1F, GLYR1, THOP1, RORC, HMGN3, DGKA, BARD1, IFT56, DNAJA4, DAP, GZMA, PDIA6, PLPP1, ROPN1L, ARFIP2, GMNN, MROH1, PCBD1, STARD4, SLC50A1, ADIPOR1, RASGRP1, ALDH5A1, DDX60, NOSIP, CASP10, VSIR, GJB2, RECK, LAPTM4B, H2BC12, SLC16A7, IL17RB, NPAT, PACSIN2, ITGA1, CXCR6, SCNN1D, BBX, COPS7A, ZDHHC18, TEX264, MAST3, SFXN5, TPM4, CDK4, ARHGEF11, SMIM29, PAK1, UBE2G1, LRRC59, RNF145, C1orf174, LAPTM4A, SPEN, C4BPB, PPT2, TLR5, HABP4, LMNB2, PHAF1, GNPDA2, TXNRD1, SERPINB8, LETM2, PNRC1, C1orf21, SSH1, CRTC3, PACSIN1, NUFIP2, GPR18, HSPB1, BCAS4, PEF1, BRWD1, HAX1, BATF3, MAN2A1, CORO7, SREBF1, KIAA0513, TTN, ENPP5, TKTL1, C1QTNF6, TRIM32, GBP2, KCNN4, SLC43A3, MYO5A, ZDHHC20, NFATC2, MEI1, UAP1, BTN3A1, TMED5, LAIR1, NSG1, HDDC2, SLC39A1, SOD2, TIFA, ATPSCKMT, JAK2, MAP10, ABTB3, GDAP1, PLEK, KHNYN, C2orf68, CLIP4, EDARADD, ALCAM, TMEM225B, CHD3, PSMB5, PSME4, MANF, GHDC, PTPRN2, AK3, UHRF1, TMEM184B, SLC35A2, DICER1, TPD52, ERLIN1, ELL2, MOB3A, LDLRAP1, ODR4, MYO1E, RAB31, VPS25, PDLIM2, RAB11FIP1, SPIN1, OSTM1, CHID1, NR3C1, ARMC6, PLCL2, OSCP1, USP31, WDR36, NUDT15, ZMYND11, TNRC6A, SRPRA, AIF1, RCC1, DDAH2, HAUS2, CYRIB, NOMO1, PPP6R3, MSC, TGFBR1, TBC1D4, UBIAD1, TRIP13, CISH, CORO6, COPS9, MARCKSL1, MICAL2, GLIPR2, TIMCC, TCN2, VPS26C, WASF2, LRRN3, PHAX, UBL3, TRIM13, TNK2, SLC14A1, NUCB2, CDCA4, MCTP2, RIOK1, PCGF6, ABCF2, RBM3, H1-10, RASA1, ADPGK, SYNE3, EEF2, XPOT, SMARCA5, ZNF527, CMPK2, ACOT7, COPRS, MBTD1, NPTN, CD96, FARSB, MCCC2, ARHGAP32, SYTL2, LTB, FNDC3B, CD84, IL12RB2, PAQR3, SPAG7, BICRA, NDFIP2, ZNF670, APOBEC3G, ZNF318, RRP1B, INO80C, RAB18, GRK6, NEDD1, SEC23A, BBC3, POLD4, TC2N, GOLGA7B, SMPD1, FBP1, GZMK, CLEC2D, EXOSC9, SARNP, MVB12B, IGSF9B, PCMTD1, UBE2S, RALA, IGF2R, RCAN2, ICMT, TESPA1, ZW10, CHN1, PPP4R1, SEC11C, CYB5D2, ZNF33B, DIPK1A, STK33, P2RY11, TREML2, SCML4, LPAR6, AMY2B, DEPDC7, TLE5, MEF2D, ANKRA2, FAM241A, DPYSL2, NDN, IL1RAP, FYN, GFPT1, CERS6, PPFIBP1, AKR1B1, PIGA, SETD2, PLCXD1, ANKRD11, VPS26A, CHLSN, SPINK2, IL27RA, AQP3, SON, DUSP10, PGD, LEPR, KLHL2, GALNT5, BID, HMGA1, EMC1, PIK3R3, CCDC117, PLAAT4, CHIC2, PALM2AKAP2, ALDH9A1, FUBP3, VIM, WEE1, SLC38A12, ALG12, B3GALT6, BAG3, TTLL4, LIMS2, PRG4, ELOA, SELENOW, SLC3A2, RAB7A, CDK6, CCNDBP1, CNOT6, DHX57, ST7, RASA2, SLC35E4, TMX4, CRY1, SOX12, SLC39A8, RPS27L, CCNE1, FAM8A1, UBQLN1, ZNF706, UBAC2, ACTA2, RIPOR2, PLD6, SKP2, NUCLEOLIN, NCAPD3, SCAMP4, TP53I11, KCNA2, RNF31, SMARCD3, FRYL, NUCKS1, CD101, BMS1, CASP3, PKIG, ZDHHC3, TTC39C, ADSS2, ENOPH1, PRKAA1, USP5, TNFRSF10B, KSR1, KLF5, HOOK1, TMPRSS3, ACSL6, LIPA, STK17B, ASF1A, LAT, CALU, PABIR2, SCRN2, ESYT1, LAS1L, SPIN3, KRAS, FAM234B, USP6NL, ZDHHC6, ENPP4, CSGALNACT1, ECE1, SLC25A33, AARS2, HIGD1A, KALRN, IL6R, BAG4, EI24, CHTOP, ZNF22, TPST2, PISD, SYNE2, ZBTB4, TMEM214, ZC3HAV1L, LTN1, FOXP1, SIRT3, GNE, GAREM2, DUSP6, ZNRF2, SMAD5, PELI2, TAF9, RDH11, DPY19L1, SENP2, AHCY, PODXL2, F8, IL17F, STRN4, VDR, ZNF445, POLR3H, RGS10, PTPN22, DDX3X, MARVELD1, SLC25A22, PINX1, GPR63, ITGA5, SLC35D4, TULP4, ZNF768, COQ7, RNF168, ARHGEF1, RPRD1B, PHKB, C12orf75, FRAT1, ADA, LUC7L, H2AZ2, SCAF1, CD19, ANXA3, PLEC, RRM2, SLC1A4, PBDC1, PML, TMEM120A, CHKB, AFF3, COQ3, OTUD1, PCNX1, TMEM64, GTF3A, CCDC141, ARL4C, PARP16, TNPO1, PDCD6, ZC3H4, MCU, FASTKD5, FNIP2, PHTF2, MAL, HIP1R, PLEKHG3, RNF135, FERRY3, UHMK1, BAZ2B, SCLY, NPTX1, NPM1, TTC39B, P2RY10, ST13, RNF166, GPD2, TFRC, HSD17B4, EFR3A, TOMM5, EHD4, TRAPPC6A, MYOF, PPIF, ZNF652, UBE2K, DNAJC13, SESN2, ZNF644, MORF4L2, RRP15, ARL5A, ATP5PB, IDH2, EPRS1, ZNF257, RTN4IP1, VANGL1, RGL1, HERC6, DNAJC6, KIAA1671, NDRG1, YTHDF3, SERPINB9, CCDC138, SRPK2, PTPRO, FUT7, HEBP1, NT5C2, ZNF681, MAT2A, MLKL, VDAC1, SYS1, ARPC1A, PKD2, CBLB, MINK1, SLC25A30, PIK3R1, PIM1, TMX2, EXD2, MOAP1, USP46, PHF12, TTC4, BAZ2A, SPIRE1, MCAT, RAD51C, STAP1, UBE2Q2, FAM13A, HSP90AA1, EEF1AKMT1, MRPL45, RHOBTB3, AGTRAP, BTN3A3, SEC22C, FANCC, NEFH, ABHD17C, TBC1D5, MAP2K3, CYSLTR1, NDUFS5, MLEC, ACSL4, ZNF180, CLOCK, SYPL1, RIOX2, MCRS1, ORAI2, FARP2, EIF5A2, DNAJB6, PNP, TGFBR2, CEP89, SRGAP3, ALPK1, SELENOT, TMED10, ABHD12, PYHIN1, CNN2, FYB1, FBXO21, GNG2, SLC2A1, GZMH, ARSB, IFT80, OTUD4, BPGM, SERTAD2, H2AC13, EMB, UBE3D, GNL3L, FLNB, STX2, FUNDC2, GLCCI1, NUDCD3, BZW1, MRC2, NDFIP1, STAU2, CHCHD6, GTF3C2, YWHAE, KBTBD6, CELF2, RAB23, WIPF1, SNX20, CA2, TBC1D14, GCSAM, PSAP, SCARB2, ETV6, POLE4, TPP1, USP22, ZNF91, GTF3C3, RAB3GAP1, E2F7, SLC7A5, MB21D2, ASXL2, NVL, ZBTB35, UBASH3B, SNRNP25, WWC3, STXBP1, NAXD, NETO2, ARHGEF12, PHB1, RBBP8, TOE1, LRRC8A, MRPS33, CD27, MESD, SEC31B, PERP, DCTN1, ACTN1, SLC44A1, ZNF639, SAMD4A, JAKMIP1, ZDHHC14, UBE3C, TMEM97, LIG3, CDC27, DPP9, TBCEL, DEGS1, TMEM87A, CCDC86, ATG16L2, SNX24
